Paper: PMC5785679
Gene lists read by software from the paper's tables and supplementary files (Rummagene). Names were converted to human gene symbols, whatever the organism studied; row order is not kept.

Column: mmc2.xls-miR-541_-_410_-381_targets-mRNAs_predicted_by_TargetScan_to_be_targeted_by_miR-541-5p
Caption: rationale reduced the number of predicted targets to 649 (serum) and 1,012 (ground state) (**Table S7**)  Table S7. List of Predicted mRNA Targets Used for Gene Ontology and Pathway Analysis, Related to Figures 3 and 5
Genes (1937): AACS, AADACL3, AAK1, ABCA13, ABCB11, ABCF3, ABCG1, ABHD13, ABI2, ABL2, ABLIM2, ABRAXAS2, ACOX1, ACP3, ACP6, ACSL6, ACSS3, ACTBL2, ACTR2, ACVR1B, ACVR1C, ACVR2B, ADAM12, ADAM19, ADAMTS10, ADAMTS15, ADAMTS4, ADARB1, ADARB2, ADCK1, ADCY2, ADCY6, ADCYAP1R1, ADGRA1, ADGRA2, ADGRG2, ADGRL1, ADGRL3, ADO, ADORA3, ADRA1D, ADRA2B, AFF1, AFF2, AFG2A, AGO1, AGO2, AGO3, AGO4, AGPS, AIF1L, AIG1, AK1, AK5, AKTIP, ALDH1L2, ALDH6A1, ALKBH1, ALX1, AMER1, AMIGO1, AMIGO3, AMMECR1L, AMOT, AMOTL2, ANGPTL3, ANGPTL5, ANK2, ANKIB1, ANKMY2, ANKRD13A, ANKRD50, ANKRD52, ANKRD61, ANKS1B, ANO10, ANO5, ANO7, ANTXR1, ANXA9, AP1B1, AP3M2, APBA1, APBB3, APCDD1, APOA1, APOL3, APPBP2, AQP4, AQR, ARFGEF2, ARGLU1, ARHGAP12, ARHGAP20, ARHGAP26, ARHGAP32, ARHGAP33, ARHGEF11, ARHGEF18, ARHGEF26, ARHGEF33, ARHGEF6, ARHGEF7, ARID2, ARIH1, ARIH2, ARL3, ARL4A, ARL4C, ARNT2, ARPC4-TTLL3, ARRB1, ARSJ, ASAH2, ASAH2B, ASB9, ASCC1, ATF6, ATG3, ATG7, ATG9A, ATG9B, ATOX1, ATP10B, ATP1B2, ATP1B4, ATP5IF1, ATP6V1G2, ATP7B, ATPAF1, ATRNL1, ATRX, ATXN3, ATXN7, AURKC, B3GALT1, BAALC, BACE1, BACH2, BAIAP2, BARD1, BAZ2A, BAZ2B, BBX, BCAS1, BCL2L10, BCL2L11, BCL7A, BCL9L, BCORL1, BEAN1, BET1L, BHLHA15, BHMT, BICC1, BICD1, BICDL1, BIVM, BLOC1S5, BLTP3B, BMAL2, BMERB1, BMP2, BMP3, BMPR1A, BMPR2, BNIP3L, BOD1L2, BOK, BOLA3, BOP1, BRD10, BRIX1, BRPF3, BSDC1, BTAF1, BTBD1, BTBD9, BTD, BTF3L4, BTN1A1, BUB3, BZW1, C10orf71, C14orf119, C14orf132, C14orf180, C14orf93, C18orf63, C19orf12, C19orf44, C1QTNF1, C1orf116, C1orf226, C1orf35, C20orf144, C2CD2, C2orf15, C2orf42, C3orf38, C6, C7, C8orf82, C9orf85, CAB39, CABP5, CABP7, CACNA1E, CACNB1, CADM1, CADPS2, CALN1, CAMK1G, CAMK2A, CAMK2D, CAMK4, CAMLG, CAMSAP1, CAP1, CAPRIN1, CARF, CARHSP1, CASK, CAVIN4, CBLB, CBLN2, CBX5, CBX7, CC2D1B, CCBE1, CCDC148, CCDC170, CCDC171, CCDC177, CCDC33, CCDC42, CCDC60, CCDC68, CCDC86, CCN2, CCNF, CCNQ, CCNT1, CCR7, CCS, CD164, CD177, CD180, CD200, CD2AP, CD300LG, CD4, CD44, CD6, CD93, CD99L2, CDC23, CDC37L1, CDC42BPA, CDC42EP3, CDC7, CDC73, CDH12, CDH6, CDK18, CDK19, CDKN2B, CDS2, CDV3, CDYL2, CEBPA, CEBPD, CELF1, CELF2, CELF3, CENPP, CEP120, CEP170B, CEP68, CEP76, CEP78, CEP85L, CERT1, CFAP157, CFAP44, CFAP58, CFAP97, CFL2, CHAD, CHCHD5, CHD2, CHD3, CHD6, CHD7, CHD8, CHIC1, CHL1, CHRDL1, CHRFAM7A, CHRNA2, CHRNA7, CHSY3, CHTF8, CISD1, CLCC1, CLDN1, CLDN12, CLDN2, CLDND1, CLEC4M, CLMN, CLOCK, CLPTM1L, CLVS2, CNDP1, CNIH1, CNIH2, CNKSR1, CNKSR2, CNKSR3, CNNM1, CNNM2, CNOT2, CNP, CNTN1, CNTN5, CNTN6, CNTNAP5, COA4, COA5, COL26A1, COL4A4, COLEC10, COPG1, COQ7, CORO2A, CPA4, CPEB2, CPEB4, CPLX3, CPNE3, CPQ, CPS1, CPSF7, CPT1A, CPVL, CREB1, CREB5, CREBBP, CRELD1, CREM, CRHR2, CRIPTO, CRTAC1, CRTC3, CRYBA1, CRYL1, CSDC2, CSF1, CSNK1A1, CSNK1G1, CSRNP1, CSRNP2, CSRNP3, CST9, CSTF2, CTBP2, CTF1, CTNNA3, CTNND2, CUL4B, CYB561, CYB561D1, CYB5D1, CYB5R4, CYGB, CYLD, CYP26A1, CYREN, CYSLTR1, CYTH1, CYTH2, CYTH3, DACH1, DAGLA, DAP, DAZAP1, DBP, DCAF12, DCANP1, DCC, DCSTAMP, DCTN4, DCTN6, DCUN1D1, DCUN1D5, DDI1, DDN, DDRGK1, DDT, DDX21, DDX41, DDX46, DDX52, DDX53, DEF6, DENND2D, DGKH, DGKI, DHCR24, DHDDS, DHRS4, DHRS4L2, DIAPH2, DIO2, DIP2C, DISC1, DISP2, DISP3, DLEU7, DLG5, DMBX1, DMRTA2, DNAAF5, DNAJB1, DNAJB12, DNAJC10, DNAJC12, DNAJC15, DNAJC16, DNAJC18, DNAJC25, DNAJC25-GNG10, DNAJC27, DNAJC5G, DNAL1, DNM3, DNMT3A, DOCK5, DOK6, DPF3, DPM1, DPT, DPY19L3, DPYSL3, DR1, DRC8, DRD2, DSTN, DTD2, DTX4, DUS4L, DUSP1, DUSP16, DUSP19, DVL2, DVL3, DZIP1, E2F1, EAF1, EEF1AKMT2, EEPD1, EFEMP1, EFHC1, EFHD2, EFNA5, EFNB1, EFNB2, EGFL7, EHD4, EIF3A, EIF3J, EIF3M, EIF4E, EIF4E3, EIF5A2, ELAPOR2, ELAVL1, ELAVL2, ELF3, ELK4, ELMO1, EMSY, EN2, ENO1, ENPEP, ENTHD1, ENTPD1, ENTPD3, ENTREP1, ENTREP2, EPB41L1, EPHB4, EPN2, EPSTI1, ERBB4, ERCC8, EREG, ERG, ERGIC1, ERO1A, ESCO2, ESR1, ESRRG, ETS1, EXOC7, EXPH5, EXT2, EYA3, FADS1, FAF2, FAM107B, FAM114A1, FAM124A, FAM131B, FAM133A, FAM13A, FAM13B, FAM168A, FAM204A, FAM216B, FAM217B, FAM222A, FAM222B, FAM76B, FAM89B, FAM91A1, FANCF, FAR1, FASTKD2, FAT2, FAT3, FBLN2, FBLN7, FBXL18, FBXL22, FBXO27, FBXO32, FBXO33, FBXW7, FCER1A, FCHO2, FCN1, FCRLA, FERRY3, FEV, FGD1, FGD4, FGF1, FGF11, FGF12, FGF16, FGF2, FGF7, FHDC1, FHL5, FIBCD1, FIBIN, FILIP1L, FKTN, FMN1, FMNL3, FNIP2, FOLH1, FOSL2, FOXB1, FOXD3, FOXJ2, FOXJ3, FOXN3, FOXN4, FOXP4, FREM1, FRRS1, FRS2, FSCB, FSHB, FSTL4, FTO, FUBP1, FXR1, FYCO1, FYTTD1, FZD3, FZD4, G2E3, GAB1, GABARAP, GABBR2, GABRB1, GABRB3, GAD1, GADD45B, GADD45GIP1, GALNT10, GALNT2, GALNT4, GAN, GARIN4, GART, GAS7, GASK1B, GCC2, GCFC2, GCNA, GDAP2, GDF7, GDNF, GDPD4, GFRA2, GGPS1, GIPC3, GJA5, GJA9, GJB4, GJD3, GK5, GLB1L, GLCCI1, GLI3, GLP2R, GLYATL3, GLYCTK, GMPPB, GMPS, GNAI1, GNAI3, GNAL, GNB1L, GNG10, GNG4, GNPDA2, GNRHR, GOLPH3L, GP1BA, GPA33, GPANK1, GPC6, GPR157, GPR158, GPR161, GPR173, GPR20, GPR34, GPR39, GPR63, GPRASP3, GPRC5A, GPRC5C, GRAMD1B, GRAP2, GRAPL, GRHL1, GRHPR, GRIA4, GRIK3, GRIN2A, GRINA, GRK2, GRK3, GRK5, GRK6, GRM1, GRM7, GSKIP, GSTM1, GTF2H5, GTF3C2, GTF3C4, GUCY1A2, GXYLT2, H1-10, H2AX, H2BC21, H3-3B, H4C14, H4C15, HABP4, HACD1, HACD2, HACD4, HAPLN1, HAPLN3, HBS1L, HCAR1, HCCS, HCN1, HDGFL3, HDHD2, HDX, HEATR1, HEBP1, HELLS, HEMK1, HEXA, HEYL, HFE, HIBADH, HIF1A, HIF3A, HIRA, HIVEP3, HMBS, HMGA2, HMGB1, HMGXB3, HNF4G, HNMT, HNRNPD, HNRNPU, HNRNPUL2, HOGA1, HOXA11, HOXA13, HOXA3, HOXA7, HOXB2, HOXB9, HOXC11, HOXD10, HOXD11, HPCAL4, HS3ST4, HS6ST1, HS6ST2, HSD11B1, HSD3B7, HSF1, HSPA12A, HSPA4L, HSPB2, HSPB3, HSPE1-MOB4, HTR2C, HYCC2, IDH3G, IDS, IFNAR2, IGDCC3, IGF1, IGF1R, IGF2, IGF2R, IGFBP2, IGSF10, IGSF9B, IKZF1, IKZF2, IKZF3, IKZF5, IL10RA, IL13, IL17RA, IL7R, ILK, IMMT, INAVA, INHBB, INIP, IPO9, IQCK, IRAG1, IRAK1, IRF4, IRS1, IRS2, IRX2, ISM2, ITGA1, ITGA11, ITGB3BP, ITGB8, ITPRIPL2, IWS1, JAK2, JAZF1, JCAD, JMJD1C, JPH2, JPH4, KANK4, KANSL1, KARS1, KASH5, KAT2A, KBTBD11, KBTBD3, KCNA1, KCNB1, KCNC1, KCNC3, KCNE5, KCNH5, KCNJ1, KCNJ10, KCNJ13, KCNJ2, KCNJ3, KCNJ5, KCNJ6, KCNK1, KCNMB1, KCNMB2, KCNN3, KCNQ3, KDM5B, KDM5D, KDM7A, KEAP1, KHDC4, KHDRBS3, KIAA0319L, KIAA0753, KIAA1549L, KIAA1671, KIAA1958, KIF11, KIF13A, KIF16B, KIF26B, KIF2A, KIF5B, KIF5C, KLF12, KLF13, KLF2, KLF7, KLF8, KLF9, KLHDC8A, KLHL18, KLHL23, KLHL24, KLHL26, KLHL28, KLHL29, KLHL3, KLHL30, KLHL35, KLHL36, KLK13, KLLN, KLRC4, KMT2A, KMT2B, KMT2C, KMT2D, KMT5C, KNCN, KPNA1, KPNA5, KPNA6, KRT26, KRT5, KRT77, KRTAP10-12, KRTAP13-2, KRTAP13-4, KRTAP19-3, KRTAP2-2, KRTAP5-5, KSR2, KY, LAMC2, LAMC3, LARP1, LASP1, LBH, LBR, LDAH, LDHD, LDLRAD4, LEF1, LEFTY1, LETM1, LETMD1, LGALSL, LGI2, LHX9, LIMD1, LIMK1, LIMK2, LIN7A, LIPH, LMOD1, LMOD3, LMTK2, LONP2, LOX, LPAR5, LPP, LRMDA, LRP10, LRP11, LRP6, LRRC10B, LRRC15, LRRC19, LRRC20, LRRC26, LRRC58, LRRC8B, LRRK1, LSM10, LTBP2, LTBR, LURAP1, LYPLA1, LYRM1, LYSMD3, LZTS3, MAF1, MAFG, MAGIX, MAML1, MAN2A1, MANEAL, MAP2K7, MAP3K3, MAP3K7, MAP3K9, MAP4, MAPDA, MAPK1, MAPK4, MAPK6, MAPKBP1, MARCHF1, MARVELD1, MAT2A, MAT2B, MBD5, MBL2, MBNL1, MBNL3, MBOAT2, MCMBP, MCTP1, MCTS1, MED1, MED23, MEDAG, MEGF11, MEIS1, MEN1, METRNL, METTL9, MEX3C, MFAP4, MGAT5, MGRN1, MIEN1, MIGA1, MINDY1, MIPOL1, MKLN1, MLEC, MLLT3, MLST8, MMAA, MMAB, MMP13, MMP24, MN1, MOB1A, MOB1B, MOB4, MOCS2, MON1B, MON2, MOSMO, MPI, MPV17, MRM2, MRO, MROH9, MRPL30, MRPS11, MS4A8, MSANTD3, MT-ND5, MTA3, MTARC1, MTBP, MTCL3, MTDH, MTHFR, MTHFS, MTMR9, MTSS1, MTX3, MUC5B, MUC6, MXI1, MYBL1, MYCBP, MYD88, MYEF2, MYH15, MYNN, MYO9A, MYOM2, MYPN, MYRF, MYRIP, MYZAP, N4BP1, NAA11, NAA50, NAB1, NABP1, NABP2, NACC1, NACC2, NALF1, NALF2, NAPB, NAPG, NAT14, NBEAL1, NBEAL2, NCAM2, NCDN, NCF1, NCKAP5L, NCKIPSD, NCS1, NDE1, NDFIP1, NDNF, NDOR1, NDRG4, NDST1, NDUFAF4, NDUFB8, NDUFC2-KCTD14, NDUFS1, NEBL, NECTIN3, NEGR1, NEIL1, NEMP1, NES, NETO1, NEURL1B, NEUROD6, NEUROG3, NEXMIF, NFASC, NFAT5, NFATC4, NFIA, NFIB, NFYB, NHSL1, NIN, NIPA1, NIPAL1, NIPAL2, NIPAL4, NIPSNAP3B, NKAIN2, NKX2-3, NKX3-1, NLGN1, NLRC5, NME9, NMNAT2, NOB1, NOC3L, NOD2, NOP9, NOS1AP, NOTCH4, NOVA2, NPAS3, NPBWR1, NPC1, NPFF, NPLOC4, NPM1, NPR3, NPTX2, NPTXR, NR0B1, NR0B2, NR2C2, NR3C1, NR6A1, NRAS, NRBP2, NRCAM, NRM, NRSN1, NRXN1, NRXN3, NSD1, NSD3, NSF, NSG2, NSRP1, NSUN4, NSUN7, NT5C1A, NT5C2, NTM, NTNG1, NTPCR, NTRK2, NUDCD2, NUDT2, NUFIP2, NUP62CL, NWD1, NYX, OAF, OBSCN, ODAD1, ODAPH, ODF2, OGFRL1, OLFML2A, ONECUT2, ONECUT3, OPHN1, OPN3, OPRK1, ORC1, ORC2, OSR1, OSR2, OTC, OTOP2, P2RY2, PACC1, PACS1, PACS2, PAFAH1B1, PAK2, PAK3, PALM, PALM2AKAP2, PANK3, PANX1, PAOX, PAPOLA, PAQR5, PAQR8, PARD3, PARD3B, PARG, PARP12, PARP14, PARPBP, PARVG, PAX4, PAX5, PAX7, PBX1, PBXIP1, PCBD2, PCBP4, PCDH11X, PCDH11Y, PCDH12, PCDH19, PCP4L1, PCSK2, PCSK5, PCYT1B, PDC, PDCD6, PDE10A, PDE12, PDE1A, PDE3A, PDE7A, PDGFD, PDK1, PDK3, PDLIM5, PDP2, PDZD11, PDZD2, PEG3, PELI2, PEPD, PERP, PEX5L, PFKFB4, PGLYRP1, PHC3, PHF12, PHF21B, PHKA1, PHKA2, PHLPP2, PHOX2A, PIAS3, PIGM, PIGQ, PIGT, PIK3CA, PIK3R1, PIK3R3, PITPNA, PKD2, PKIA, PLAA, PLAGL2, PLCXD3, PLEKHA8, PLEKHB1, PLEKHB2, PLEKHG7, PLEKHH1, PLEKHM3, PLEKHO2, PLEKHS1, PLN, PLPBP, PLPP4, PLPPR5, PLXDC2, PLXNA1, PLXNA4, PLXNB3, PNMA3, POC1B-GALNT4, PODXL, POLR3D, POLR3GL, POM121C, PON1, POU2F1, POU3F3, POU5F1B, PPARA, PPARGC1B, PPBP, PPCS, PPFIA1, PPIE, PPIG, PPM1F, PPM1K, PPM1L, PPP1R16B, PPP1R26, PPP1R3A, PPP2R1B, PPP2R5E, PPP3R2, PPP4R4, PPP6C, PPP6R1, PRDM10, PRDM6, PRDM8, PRELID2, PRELP, PREPL, PRF1, PRICKLE2, PRKACB, PRKAG1, PRKAR1B, PRKAR2B, PRKCA, PRKCB, PRKCE, PRKCG, PRKCQ, PRKD3, PRLR, PRMT2IP, PRMT6, PRMT9, PROB1, PROX1, PRPF40A, PRRG4, PRSS33, PRUNE2, PRXL2B, PSAPL1, PSD3, PSKH1, PSMB9, PSMG1, PSMG4, PSORS1C2, PTBP2, PTCH1, PTER, PTGR3, PTGS1, PTP4A2, PTPN11, PTPN14, PTPN9, PTPRC, PTPRE, PTPRM, PTPRT, PTTG1IP, PUM3, PUS3, PXMP4, PXN, PYGO1, QRICH2, QRSL1, QTMAN, R3HDM2, RAB10, RAB11FIP2, RAB11FIP3, RAB11FIP5, RAB14, RAB18, RAB30, RAB31, RAB32, RAB39A, RAB3B, RAB3GAP2, RAB3IP, RAB40C, RAB4A, RAB6A, RABGAP1L, RABGEF1, RAD18, RAD54L2, RANBP10, RAP2A, RAP2B, RAPGEF6, RAPH1, RASA3, RASEF, RASGRP1, RASSF4, RASSF6, RBAK-RBAKDN, RBBP9, RBM11, RBM14, RBM20, RBM23, RBM39, RBM41, RBM44, RBMS2, RBMX2, RCBTB1, RCC1L, RCC2, RCOR1, RCOR3, RDH11, RDH5, REEP3, RELA, RELT, REPIN1, REPS2, RET, REV1, REXO1, RFX1, RFX7, RGMA, RGS17, RGS6, RHOBTB3, RHOD, RHOQ, RIC3, RIMOC1, RIN2, RNASE3, RND3, RNF121, RNF125, RNF14, RNF141, RNF144B, RNF152, RNF168, RNF185, RNF217, RNF222, RNF24, RNF38, RNFT2, RO60, ROBO1, RORA, RORB, RORC, ROS1, RPF2, RPGRIP1L, RPH3AL, RPP14, RPP30, RPRD1A, RPRD2, RPS6KA3, RPS6KB1, RRAGD, RREB1, RSRC1, RTL4, RUBCN, RUBCNL, RUFY3, RUNX1, RUNX1T1, RUNX2, RWDD2A, S100A16, S1PR3, SAMD4B, SAMD8, SAP30L, SARM1, SASH1, SBNO1, SCAMP1, SCARF1, SCG3, SCIMP, SCLT1, SCML2, SCML4, SCN2A, SCN4A, SCN8A, SCN9A, SCOC, SCRT1, SCRT2, SDC3, SDHAF1, SDK2, SEC63, SEL1L, SELE, SELENOI, SELENON, SEMA3D, SEMA4B, SEMA5A, SEMA5B, SEPTIN11, SEPTIN8, SERP1, SERPINA5, SESN3, SESTD1, SETD1B, SETD7, SEZ6L, SF3B2, SF3B3, SFRP2, SFRP5, SFTPB, SGCD, SGIP1, SGMS2, SGPL1, SGSM2, SH2D1A, SH2D4B, SH3BP2, SH3D19, SH3TC2, SHANK2, SHISA5, SHISA6, SHLD1, SIK2, SIPA1L1, SIRPA, SIX1, SIX3, SKA2, SLAMF1, SLC10A2, SLC11A2, SLC12A6, SLC16A2, SLC16A7, SLC17A4, SLC17A8, SLC18A3, SLC19A1, SLC1A2, SLC22A23, SLC23A2, SLC24A3, SLC24A4, SLC25A23, SLC25A36, SLC25A53, SLC26A8, SLC2A9, SLC30A9, SLC34A1, SLC35F6, SLC35H1, SLC36A1, SLC39A14, SLC39A2, SLC45A2, SLC46A3, SLC4A4, SLC5A3, SLC6A5, SLC6A6, SLC7A11, SLC7A5, SLC8A1, SLC8A3, SLIT2, SLITRK1, SLITRK4, SMAD2, SMAD4, SMAD9, SMARCC1, SMARCC2, SMIM12, SMIM2, SMIM3, SMIM43, SMNDC1, SNAP25, SNED1, SNPH, SNTB2, SNX12, SNX20, SNX27, SNX33, SORBS1, SORCS1, SORCS2, SOS1, SOSTDC1, SOX12, SOX8, SPACA9, SPAG9, SPATA18, SPATA2, SPATA2L, SPNS2, SPNS3, SPOCK2, SPOCK3, SPRED2, SPRING1, SPRR1A, SPRY3, SPTB, SPTLC2, SPX, SRC, SRCIN1, SREK1IP1, SRF, SRGAP2, SRRM4, SRSF10, SSNA1, SSR1, SSTR1, SSX2IP, ST13, ST20-MTHFS, ST3GAL1, ST6GAL2, ST6GALNAC5, ST7L, ST8SIA1, ST8SIA4, STAC, STAC2, STARD13, STAT3, STC1, STK10, STK16, STK3, STK32B, STK35, STK36, STMP1, STN1, STOM, STON1, STON2, STOX2, STRBP, STRIP1, STT3A, STUM, STX17, STX6, STX7, STXBP6, STYX, SUGT1, SULF2, SUMO3, SV2A, SV2B, SV2C, SYDE1, SYK, SYN1, SYNGR3, SYNJ1, SYNPO, SYNPO2L, SYT10, SYT11, SYT12, SYT7, SZT2, TACR3, TAF2, TAF4, TAFA1, TANC1, TANC2, TAOK1, TAOK3, TARS1, TAS1R3, TBC1D14, TBC1D19, TBC1D9B, TBL1XR1, TBX2, TCF12, TCF23, TCF4, TCP11L2, TCTN2, TEAD1, TEC, TEF, TENT5C, TERF2, TET2, TEX19, TEX22, TFAP2C, TFDP2, TFE3, TGFBR1, TGFBR3, THAP12, THBS2, THRB, THSD4, THTPA, TIFAB, TIMP3, TIMP4, TKFC, TLCD5, TLE4, TLL1, TLL2, TLN2, TLR8, TM4SF1, TM9SF3, TMC2, TMCC1, TMEFF2, TMEM106B, TMEM120B, TMEM127, TMEM131L, TMEM132D, TMEM164, TMEM184B, TMEM186, TMEM201, TMEM229B, TMEM239, TMEM252, TMEM263, TMEM268, TMEM51, TMEM63C, TMEM64, TMEM82, TMEM86A, TMOD4, TMPRSS11D, TMT1A, TNFRSF11A, TNFRSF1B, TNFSF15, TNFSF18, TNKS2, TNNI1, TNRC6B, TNS4, TOGARAM1, TOLLIP, TOR1AIP2, TP53BP2, TP53INP2, TP53RK, TPBG, TPI1, TPRG1, TPRG1L, TRABD2B, TRAF4, TRANK1, TRAPPC13, TRAT1, TRDN, TREML4, TRIM14, TRIM24, TRIM25, TRIM44, TRIM66, TRIM67, TRIM71, TRIP11, TRIP6, TRMO, TRPC5, TRPM3, TRPS1, TRPV2, TRPV3, TSBP1, TSC1, TSHZ2, TSLP, TSPYL1, TSTD2, TTC9, TTLL3, TTYH3, TULP4, TUSC3, TVP23A, TXLNA, TXLNB, TXNL4A, TXNL4B, U2SURP, UBA6, UBALD1, UBE2F, UBE2N, UBE2W, UBE3A, UBL3, UBN1, UBN2, UBOX5, UBR3, UBXN10, UBXN2A, UBXN7, UCHL3, UGT3A1, ULK2, UNC119, UNC5C, UNC5CL, UNC79, UNK, UQCRB, UQCRQ, UROC1, USH1C, USP14, USP15, USP3, USP31, UTP11, VAC14, VAMP1, VAMP4, VAMP8, VAT1, VCL, VCPIP1, VDR, VGLL3, VIL1, VIRMA, VKORC1L1, VPS13A, VPS13B, VPS13C, VPS35, VPS53, VRK3, VSNL1, VSTM2L, VTCN1, VTI1B, VWA5A, VWC2, WAC, WARS2, WASHC4, WDFY1, WDR1, WDR13, WDR26, WDR41, WDR72, WDR77, WDR81, WFDC1, WHAMM, WIPF2, WIPF3, WNK1, WNT11, WNT5A, WNT7B, WWC2, XIRP1, XIRP2, XK, XKR4, XPNPEP3, XPO4, XRRA1, XYLT1, YAE1, YAP1, YARS1, YES1, YIPF4, YKT6, YPEL1, YPEL2, YTHDF1, ZBED3, ZBTB14, ZBTB20, ZBTB21, ZBTB37, ZBTB39, ZBTB4, ZBTB41, ZBTB44, ZBTB47, ZBTB7A, ZBTB8B, ZC2HC1C, ZC3H4, ZC3H6, ZC3HAV1L, ZC4H2, ZDHHC15, ZDHHC20, ZDHHC21, ZDHHC8, ZFAND2B, ZFAT, ZFHX3, ZFHX4, ZFP14, ZFP2, ZFP30, ZFP36, ZFX, ZFY, ZIK1, ZKSCAN1, ZKSCAN8, ZMAT2, ZMAT3, ZMIZ1, ZMYND11, ZNF143, ZNF148, ZNF189, ZNF2, ZNF226, ZNF248, ZNF25, ZNF274, ZNF275, ZNF292, ZNF324, ZNF324B, ZNF334, ZNF341, ZNF398, ZNF445, ZNF474, ZNF524, ZNF541, ZNF579, ZNF592, ZNF609, ZNF618, ZNF629, ZNF641, ZNF667, ZNF668, ZNF687, ZNF697, ZNF704, ZNF740, ZNF831, ZNF852, ZNF862, ZPBP2, ZSCAN2, ZSCAN25, ZSCAN29, ZWINT, ZZZ3

Column: mmc2.xls-miR-541_-_410_-381_targets-mRNAs_predicted_by_TargetScan_to_be_targeted_by_miR-410-3p
Genes (546): ABHD13, ABLIM3, ACTN4, ACVR1C, ACVR2B, ADCYAP1, ADGRL2, ADIPOR2, ADM, AFF1, AFF4, AGFG2, AHCTF1, AMMECR1, ANKIB1, ANKRD11, ANKRD12, APBB2, APPBP2, ARFGEF2, ARHGAP24, ARHGAP39, ARHGAP5, ARID2, ARID4B, ARK2N, ARMC8, ATAD1, ATF1, ATG16L1, ATN1, ATP11A, ATP1B2, ATP2B2, ATP8B2, BAZ2A, BAZ2B, BBX, BCL11A, BCL11B, BCL2L11, BCL9L, BDH2, BDNF, BEND3, BEND4, BHLHE40, BMPER, BOC, BRWD3, BSDC1, BTF3L4, BTG3, C11orf58, C11orf87, C1orf21, C21orf91, C9orf72, CADM4, CALML4, CAPN12, CASK, CBL, CBX3, CBX4, CCDC6, CCL22, CCSER2, CD200, CD47, CDC42EP3, CDK13, CDK14, CDK19, CDON, CDS2, CEP97, CHD2, CHD7, CHRDL2, CLDN10, CLSTN3, CNEP1R1, CNOT2, CNOT6L, CNTN4, CNTNAP1, COL4A1, COMMD6, COPS7B, CPEB2, CPEB3, CPEB4, CPSF6, CREB5, CREBBP, CREBRF, CSF2, CSNK1G1, CSRNP3, CTNNBIP1, CTNND1, CYCS, DACT1, DCAF5, DCC, DCDC2, DCLK1, DDX3X, DENND6A, DEPDC1, DGKE, DGKG, DIP2A, DLG3, DLX3, DMRTA2, DNAL4, DOCK8, DPYSL2, DTNA, DTX4, DUSP8, EIF4G2, ELL2, ELMO2, ENSA, ERG, ERO1A, ESR1, ETF1, ETS1, ETV6, EYA3, EZR, F3, FAM120C, FBRS, FBXL20, FBXO33, FBXO42, FCHSD2, FGF12, FGF7, FGF9, FGFR2, FHDC1, FLT1, FMNL2, FNBP1L, FOSB, FOXD3, FOXF1, FOXK1, FOXP2, FOXQ1, FRMPD4, FZD1, FZD2, FZD5, FZD8, GAD1, GARRE1, GFPT1, GLCE, GLG1, GORAB, GPR137B, GRAMD1B, GRHL3, GRIA2, GSK3B, GXYLT1, H3-3B, HACE1, HBEGF, HDAC1, HEMK2, HEXIM1, HIPK1, HLF, HMGA2, HMGB1, HNF4G, HOXA11, HS3ST1, HTRA2, HUWE1, IARS1, IGF1, IGF1R, IGF2BP1, IGSF3, IL4, INO80D, INPP5A, IP6K1, IPO7, IQCK, IQGAP1, IQSEC1, ITCH, ITPKB, JKAMP, KDM2A, KDM6A, KDM7A, KIT, KITLG, KLF12, KLF3, KLF5, KLF6, KLHL29, KLHL9, KPNA6, KSR2, LARP1, LARP6, LCORL, LDLR, LDLRAD4, LGALSL, LHX1, LIN54, LMTK2, LOXL3, LPCAT4, LRP6, LRRC2, LRRC4, LRRFIP2, LRRTM2, MAB21L1, MACC1, MAF, MAFB, MAFG, MAGI3, MAP3K12, MAP3K3, MATR3, MBNL2, MBNL3, MCFD2, MEF2A, MEF2C, MEX3B, MEX3C, MEX3D, MFAP3L, MGA, MID1IP1, MINAR1, MMP14, MNX1, MOB1B, MOSMO, MPP7, MPPED2, MRTFA, MSX2, MTDH, MTMR12, MXD1, MYH10, MYH9, MYLIP, MYT1, MYT1L, NAA15, NAMPT, NCALD, NCBP3, NCOA1, NDFIP1, NDFIP2, NDRG4, NDST1, NETO1, NEXMIF, NFAT5, NFIA, NFIB, NFKBIZ, NMT1, NOL4L, NPTX2, NR2F2, NR3C1, NR4A2, NRG1, NRXN1, NSD1, NTF3, NTN1, NTRK2, NUFIP2, NUMB, OLIG3, OR51E2, ORMDL2, OSBP, OSBP2, OSBPL3, OTX2, PABPC4L, PAPPA, PARD6G, PAXBP1, PBRM1, PBX3, PCBP2, PCDH10, PCDH19, PCDH8, PCNX1, PDE4B, PDE4D, PDGFA, PDPK1, PDZD2, PHF19, PHF6, PIAS3, PIK3IP1, PJA2, PLAGL2, PLEKHM2, PLPP3, PLXNA2, PLXND1, PMEPA1, PNPT1, POU2F1, POU3F2, PPARGC1A, PPARGC1B, PPFIA1, PPFIBP1, PPP1R12B, PPP1R3F, PPP1R9A, PPP6R1, PRIMA1, PRKAR2B, PRR12, PRRC2B, PRRC2C, PRRX1, PTEN, PTF1A, PTK2, PTPRB, QKI, RAB1A, RAB21, RAB8B, RAI1, RAI14, RANBP10, RANBP9, RAPGEF2, RAPGEF6, RASAL2, RBM27, RBM3, RBM47, RBMS2, RC3H1, RCOR1, RECK, RERE, RGCC, RGL1, RGMB, RHEB, RHOBTB2, RICTOR, RNF182, RNF214, RNF44, RORA, RPS6KA3, RREB1, RTN4RL1, RUNX1T1, SAMD4A, SAMD4B, SATB2, SAV1, SCAI, SCAMP5, SCN2B, SEC22C, SENP3, SEPTIN9, SERPINB2, SETDB2, SF1, SFMBT2, SH3GLB1, SH3PXD2A, SH3RF3, SHANK2, SIKE1, SIRAL1, SIX6, SKAP2, SKIL, SLC25A3, SLC25A42, SLC2A1, SLC2A12, SLC6A15, SLC8A1, SLIT3, SMAD2, SMAD6, SMAD7, SMOC1, SNRPF, SNTB1, SNTB2, SNX2, SNX27, SORL1, SORT1, SOS1, SOX18, SOX21, SP1, SP3, SP4, SPATA6, SPRED1, SRCIN1, SRPRA, SSH1, ST18, ST6GAL2, ST8SIA4, STARD13, STAT3, STIMATE, STRN, STRN3, STXBP1, SUSD6, SVIL, SYN2, SYNGAP1, SYNPR, SYP, SYT2, TAF4, TAFA5, TBC1D15, TBX5, TCEAL1, TCF4, TCF7L2, TEAD1, TEAD3, TEC, TENM1, TENT4A, TEX14, TGFBR2, TIAM1, TLL1, TMED5, TMEFF2, TMEM108, TMEM132B, TMEM170B, TMEM184A, TMEM64, TMTC1, TNFRSF10B, TNPO1, TNRC18, TNRC6B, TNRC6C, TPPP, TRA2B, TRAK2, TRAPPC3, TRERF1, TRIOBP, TRPC1, TTC17, TUBGCP3, TXNDC17, UBE2B, UBE2H, UBE2I, UBR2, UBTF, UBXN7, ULK2, UNC5A, USP32, USP6, USP6NL, USP9X, UTY, VAMP2, VANGL2, VAT1L, VCP, VEGFA, VGLL4, WDR44, WDR82, WHRN, WNT11, WNT5A, WNT5B, WNT7B, YAF2, YIPF2, YY1, ZBTB34, ZBTB44, ZBTB7A, ZC3H12C, ZC3H6, ZC3H7B, ZDBF2, ZDHHC21, ZDHHC5, ZER1, ZFAND5, ZFHX4, ZFP36, ZFX, ZMYM3, ZNF148, ZNF384, ZNF449, ZNF516, ZNF592, ZNF609, ZNRF1, ZZZ3

Column: mmc2.xls-miR-541_-_410_-381_targets-mRNAs_predicted_by_TargetScan_to_be_targeted_by_miR-381-3p
Genes (713): AAK1, ABI3BP, ACSL3, ACTG1, ACVR1, ACVR2B, ADAMTS3, ADAMTSL1, ADCY1, ADGRG2, ADGRL1, ADGRL2, AFAP1, AFF4, AGAP1, AGPAT3, AHDC1, AKAP12, AKAP6, AMMECR1, AMPD3, ANK3, ANKRD12, ANKRD50, ANO1, ANO4, ANTXR1, AP1S3, APBA1, APC, APP, APPBP2, ARAP2, ARHGAP20, ARHGAP29, ARHGAP35, ARHGAP44, ARHGAP5, ARHGEF3, ARHGEF33, ARID4B, ARL1, ARMC8, ARX, ASIC4, ASXL1, ASXL2, ATP13A3, ATP2A2, ATRN, ATRX, ATXN7L1, AZIN1, B3GNT2, BASP1, BAZ1B, BCL11A, BCL11B, BCL2L11, BDNF, BHLHE40, BICRAL, BIRC6, BMPR2, BNC1, BRF2, BTBD7, BTF3L4, C11orf58, C3orf70, CAB39, CACNA1C, CALM2, CAMTA1, CARMIL3, CASD1, CASP8AP2, CBL, CBX5, CCAR2, CCDC85A, CCNA2, CCNK, CCNT2, CCNY, CCR2, CD44, CDC14B, CDC42, CDC73, CDIN1, CDK1, CEBPA, CELF2, CFTR, CGGBP1, CHD2, CHD4, CHTOP, CIC, CILK1, CLCF1, CLIP3, CLSPN, CNBP, CNKSR3, CNNM4, CNOT2, CNOT6L, COL11A1, COL12A1, COL1A2, CORO1C, CPEB2, CPEB3, CPEB4, CPLX2, CPNE2, CPSF6, CREB1, CREBBP, CREBRF, CREBZF, CRISPLD1, CRTC3, CSRNP3, CTBP2, CTDP1, CTNNB1, CTU2, CUL1, CUL3, CUL5, CUX2, CWC22, CYFIP1, DACH1, DAGLA, DCAF10, DCBLD2, DCC, DCLK3, DCUN1D3, DCUN1D4, DDHD1, DDX6, DEK, DENND2B, DGKD, DHX40, DIP2C, DKK3, DLC1, DLGAP2, DLL1, DLL4, DLX2, DMTF1, DMXL2, DNAJC27, DNAL1, DNALI1, DOT1L, DPP6, DUSP4, DYRK1A, EBF1, EBF3, EDEM3, EEA1, EFCAB14, EFNA5, EFNB1, EFNB2, EFS, EGR3, EIF1, EIF4A1, EIF4G2, EIF4G3, ELAVL1, ELF2, ELOVL2, ELOVL7, EMP2, EPB41, EPB41L1, EPS8, ERBB4, ERF, ESRP1, ESRRG, ESS2, ETF1, ETNK1, ETS1, ETS2, EXO1, F3, FA2H, FABP3, FAM107B, FAM117A, FAM199X, FAM43A, FAM76B, FBXO45, FGF7, FGFR2, FILIP1L, FKBP5, FLRT3, FMNL2, FNBP4, FNIP1, FOXD3, FOXF2, FOXJ3, FOXO1, FOXP2, FRMD4A, FRMD4B, FRS2, FYTTD1, FZD3, GABRE, GAD1, GAS1, GAS2, GATAD2A, GDAP2, GDF11, GFPT2, GFRA1, GIN1, GOLGA2, GORASP2, GPC1, GPC6, GPR158, GRAMD4, GRHL1, GRHL3, GRIA1, GRIN3A, GRIP2, GRM1, GRM5, GRM8, GSK3B, GTF2I, GULP1, HBP1, HDAC4, HECTD1, HERC2, HES1, HIC1, HIPK1, HIPK2, HIVEP1, HIVEP2, HMGB1, HMGB2, HMGCR, HMGXB4, HNRNPA1, HNRNPD, HNRNPH2, HNRNPR, HOOK3, HOXA9, HOXC8, ICE1, ID1, ID2, ID4, IER5, IFITM10, IGF1R, IKZF2, IKZF4, IMPACT, INO80D, INSIG1, INTS6, IQSEC2, IREB2, IRF4, IRX3, ITCH, ITFG1, ITGA3, ITGA6, ITM2C, JADE2, JAG1, JAG2, JPH1, JPH3, JUP, KALRN, KANSL1, KAT6A, KAT6B, KCTD12, KCTD15, KDM6A, KDM7A, KDSR, KHDRBS1, KIAA0408, KIAA1217, KIF1B, KIF22, KIF5C, KLF12, KLF3, KLF4, KLF6, KLHL15, KMT2A, KMT2C, KPNA3, KPNA6, KRAS, LARP1, LARP4B, LCOR, LCORL, LEF1, LGR4, LIN28A, LIN9, LMO3, LMO4, LPCAT3, LRFN1, LRP6, LRRC1, LRRC4, LRRTM3, LRRTM4, LSM14A, LURAP1L, LYSMD3, LZTS2, MAFG, MAGI1, MAP4, MAPRE2, MARCHF1, MARCKS, MARK1, MBNL1, MDFIC, MED13, MED13L, MED14, MED6, MEF2C, MEIS2, MEX3A, MEX3B, MIER1, MINDY3, MITF, MLLT10, MLLT6, MMAB, MNX1, MOSMO, MPHOSPH9, MR1, MSANTD2, MSL2, MSRB3, MSX2, MTCL3, MTDH, MTF1, MYCBP2, MYCN, MYH10, MYT1L, N4BP1, NAMPT, NAP1L5, NASP, NBEA, NBR1, NDEL1, NDUFAB1, NEUROG2, NEXMIF, NFASC, NFAT5, NFIA, NFIB, NFKBIA, NFYB, NHS, NKRF, NKTR, NKX2-8, NLK, NOL4, NOTCH3, NPR3, NR2F2, NR3C1, NR4A2, NR5A2, NRP2, NRXN1, NSD1, NSMCE4A, NUCKS1, NUDT4, NUFIP2, NUP160, NUP35, OPA1, ORC4, OSBPL3, OTUD1, OTUD3, PAFAH1B1, PAN3, PAPOLA, PAPOLB, PAPOLG, PARD6B, PATL1, PBX1, PCDH19, PCDH7, PCGF3, PDAP1, PDE10A, PDE7B, PDHA1, PDS5A, PDS5B, PHACTR4, PHF2, PHIP, PIAS1, PLAG1, PLEKHA6, PLEKHG5, PNN, PNRC1, POU2F1, PPP1R10, PPP1R14C, PPP1R2, PPP1R21, PPP1R3F, PPP3CA, PPP4R3B, PRDM12, PRICKLE2, PRKCE, PRR12, PRRC2A, PSIP1, PTBP3, PTCH1, PTMS, PTP4A1, PTPRE, PURA, PURB, PURG, QKI, QSER1, QTMAN, R3HDM1, R3HDM2, R3HDM4, RAB11B, RAB2A, RAB33A, RAB39B, RAB6B, RAB8B, RABGAP1, RALGPS1, RAP2C, RAPGEF5, RAPGEFL1, RASGEF1A, RBFOX2, RBM12B, RBM24, RBM5, RBSN, RCAN2, RETREG3, REV3L, RFX1, RICTOR, RIF1, RIMKLB, RNF111, RNF13, RNF144A, RNF149, RNF2, ROCK2, RORA, RPL36A-HNRNPH2, RPRD1B, RPS6KA3, RRAS2, RRM2, RRP15, RSRP1, RYBP, SAMD12, SATB1, SBF2, SBNO1, SCAF8, SCAI, SCAMP1, SCN7A, SEMA6D, SEPHS1, SEPTIN11, SEPTIN9, SEZ6L, SFRP2, SGTB, SH2D4B, SH3PXD2A, SHANK2, SIAH1, SIK3, SIPA1L2, SIX3, SLAIN2, SLC18A2, SLC1A2, SLC23A2, SLC25A53, SLC34A2, SLC35A5, SLC38A1, SLC39A10, SLC4A4, SLC6A17, SLC6A8, SLC71A2, SLC7A1, SLITRK4, SLMAP, SMARCA5, SMARCAD1, SMARCB1, SMO, SMOC1, SNAI1, SNCA, SNRK, SNRNP40, SNX29, SNX9, SOCS5, SOCS6, SORBS1, SORL1, SOX4, SOX9, SP1, SP2, SP8, SPRED1, SPRY1, SPRY3, SRSF1, SRSF10, SSH2, ST18, ST6GAL2, ST8SIA2, STAT3, STK24, STK4, STK40, STRBP, STX12, STX16, STXBP5L, SUB1, SYF2, SYNGR3, SYT11, SYVN1, TAF4B, TAFA5, TANC2, TAOK1, TASOR, TBC1D15, TBC1D4, TBCE, TCERG1L, TCF3, TET3, TFAP2B, TGFB3, THAP12, THRB, TIAL1, TIPRL, TLCD4, TLE1, TLN2, TMED7, TMEM168, TMEM259, TMEM260, TMEM39A, TNRC6A, TNS1, TNS3, TRIM63, TRPM7, TSHZ2, TSHZ3, TUSC3, TWIST1, UBAP2L, UBE2E2, UBE2F, UBE2W, UBE3A, UBE4A, UBL3, UBN1, UBR1, UBR5, UBXN7, UNC119B, UNC80, USF3, USP1, USP12, USP15, USP25, USP34, USP46, USP6, USP7, UTRN, UTY, VAMP4, VAPA, VBP1, VCPIP1, VEZF1, VIRMA, VPS13B, WAC, WAPL, WASF3, WDR26, WEE1, WNK1, WNT16, WNT5A, WWC1, XPO1, XPO7, XPR1, YES1, YTHDF1, YY1, ZBTB18, ZBTB22, ZBTB38, ZBTB39, ZBTB44, ZBTB49, ZC3H12B, ZCCHC24, ZDHHC2, ZDHHC9, ZFAND3, ZFHX3, ZFHX4, ZFPM2, ZFYVE21, ZIC1, ZMIZ1, ZMYM6, ZMYND11, ZNF148, ZNF236, ZNF292, ZNF319, ZNF384, ZNF518A, ZNF521, ZNF532, ZNF592, ZNF652, ZNF697, ZNF740, ZNRF3, ZSWIM4
